Paper: PMC4615388
Gene lists read by software from the paper's tables and supplementary files (Rummagene). Names were converted to human gene symbols, whatever the organism studied; row order is not kept.

Column: krnb-12-07-1044194.nxml--top_20_ranked_speeded-up_mRNAs
Caption: shifting between high- and low- density fractions was assigned to each of these transcripts (**Table 1**)  miRNAs predicted to target the top 20 ranked speeded-up and slowed-down mRNAsSymbolMLF2SRIRAB10POLR2KTRAPPC1INSIG2DPY30POMPPAIP2TAF12AP1S1NR1H2CFL1UBE2ARAB5CCDC42SE2ANAPC13DAD1NDFIP1TMEM50Atop 20 ranked slowed-down mRNAsKPNA2PLK1RBM22DPF2DLSTFLIIPES1EFTUD2NMT1NUSAP1ARFGAP2DDX24CTPSDPP3METTL3GTPBP1ADRBK2GOT2NT5DC1SF3A1
Genes (40): TAF12, METTL3, EFTUD2, PLK1, RAB10, DDX24, SRI, NUSAP1, TMEM50A, NR1H2, PES1, KPNA2, GTPBP1, TRAPPC1, CDC42SE2, NMT1, MLF2, DPY30, DAD1, SF3A1, ARFGAP2, UBE2A, DLST, CTPS1, DPP3, RAB5C, ANAPC13, CFL1, GOT2, DPF2, GRK3, NDFIP1, NT5DC1, POLR2K, POMP, AP1S1, FLII, INSIG2, PAIP2, RBM22
